Paper: PMC12597822
Gene lists read by software from the paper's tables and supplementary files (Rummagene). Names were converted to human gene symbols, whatever the organism studied; row order is not kept.

Column: 41588_2025_2374_MOESM2_ESM.xlsx-Supplementary_Table_2-Unnamed_2
Genes (12): MT-ATP8 MT-CO1 MT-CO2 MT-CO3 MT-CYB MT-ND1 MT-ND2 MT-ND3 MT-ND4 MT-ND4L MT-ND5 MT-ND6
